Paper: PMC7870822 (part 10 of 12)
Source: Rummagene, which extracts columns of genes from supplementary tables. Genes are given as human symbols even where the study used another organism, and not in the table's order.

Column: 41467_2021_21146_MOESM12_ESM.xlsx-Supplemental_Data_File_10-Unnamed_644
Caption: according to analyses using the hypergeometric test (Supplementary Fig. 4a and Supplementary Data Files 8–**10**)  Supplementary Data 10
Genes (10): ADIPOR2, APCS, DEFB1, ERCC1, MAPT, NCF4, PLAUR, SELP, SLC22A4, TNFRSF13C

Column: 41467_2021_21146_MOESM12_ESM.xlsx-Supplemental_Data_File_10-Unnamed_645
Caption: according to analyses using the hypergeometric test (Supplementary Fig. 4a and Supplementary Data Files 8–**10**)  Supplementary Data 10
Genes (11): APOF, DNMT1, EPHB2, FAAH, FANCM, HNRNPUL1, LILRA3, MAT1A, PRKCA, REL, XRCC4

Column: 41467_2021_21146_MOESM12_ESM.xlsx-Supplemental_Data_File_10-Unnamed_646
Caption: according to analyses using the hypergeometric test (Supplementary Fig. 4a and Supplementary Data Files 8–**10**)  Supplementary Data 10
Genes (11): ACACB, CDH13, CHI3L1, FABP1, POLB, PTGIS, RB1, RTN3, SOCS3, TLR3, XRCC5

Column: 41467_2021_21146_MOESM12_ESM.xlsx-Supplemental_Data_File_10-Unnamed_647
Caption: according to analyses using the hypergeometric test (Supplementary Fig. 4a and Supplementary Data Files 8–**10**)  Supplementary Data 10
Genes (11): CELSR2, CETP, DKK3, FERMT1, GIP, GPX4, HLA-E, MASP2, NAMPT, POLG, YES1

Column: 41467_2021_21146_MOESM12_ESM.xlsx-Supplemental_Data_File_10-Unnamed_648
Caption: according to analyses using the hypergeometric test (Supplementary Fig. 4a and Supplementary Data Files 8–**10**)  Supplementary Data 10
Genes (11): ADD2, BTLA, CBR1, CPT2, DEFB104A, ERCC5, IFI27, RDH10, SEMA5B, TRIM65, ZAP70

Column: 41467_2021_21146_MOESM12_ESM.xlsx-Supplemental_Data_File_10-Unnamed_649
Caption: according to analyses using the hypergeometric test (Supplementary Fig. 4a and Supplementary Data Files 8–**10**)  Supplementary Data 10
Genes (11): AGER, AHR, CA3, CCR6, DRD2, EPHB2, ICOSLG, PON3, PRPS2, SCAP, SP110

Column: 41467_2021_21146_MOESM12_ESM.xlsx-Supplemental_Data_File_10-Unnamed_650
Caption: according to analyses using the hypergeometric test (Supplementary Fig. 4a and Supplementary Data Files 8–**10**)  Supplementary Data 10
Genes (11): APOC2, CCL14, CYP24A1, DBP, DDR1, ERBB2, GAD1, GSTT2, RAPGEF5, TANK, TOLLIP

Column: 41467_2021_21146_MOESM12_ESM.xlsx-Supplemental_Data_File_10-Unnamed_651
Caption: according to analyses using the hypergeometric test (Supplementary Fig. 4a and Supplementary Data Files 8–**10**)  Supplementary Data 10
Genes (11): ALMS1, C1GALT1C1, CCR9, FLNB, HEATR5B, JAG1, MMACHC, NKX3-1, NRBF2, TOLLIP, ZNF627

Column: 41467_2021_21146_MOESM12_ESM.xlsx-Supplemental_Data_File_10-Unnamed_652
Caption: according to analyses using the hypergeometric test (Supplementary Fig. 4a and Supplementary Data Files 8–**10**)  Supplementary Data 10
Genes (11): ACSL4, ADH1C, CXCR4, EDN1, EP300, ITGAV, PLAUR, PPARA, RIPK1, SLC25A46, SLC40A1

Column: 41467_2021_21146_MOESM12_ESM.xlsx-Supplemental_Data_File_10-Unnamed_653
Caption: according to analyses using the hypergeometric test (Supplementary Fig. 4a and Supplementary Data Files 8–**10**)  Supplementary Data 10
Genes (11): CXCL1, CYP2J2, EPAS1, FTO, IL31, NPSR1, PLCB2, PRKACA, STAT5B, TAF9B, ZHX2

Column: 41467_2021_21146_MOESM12_ESM.xlsx-Supplemental_Data_File_10-Unnamed_654
Caption: according to analyses using the hypergeometric test (Supplementary Fig. 4a and Supplementary Data Files 8–**10**)  Supplementary Data 10
Genes (11): DHCR7, HCK, IL15RA, IRAK2, LIF, LRPAP1, OTC, PLCB3, PPIA, ST8SIA2, ZCCHC14

Column: 41467_2021_21146_MOESM12_ESM.xlsx-Supplemental_Data_File_10-Unnamed_655
Caption: according to analyses using the hypergeometric test (Supplementary Fig. 4a and Supplementary Data Files 8–**10**)  Supplementary Data 10
Genes (11): ANXA11, BCOR, CXCL12, HLA-E, KCTD7, KIR3DL2, MANSC1, NBN, PLTP, SFTPD, TLR10

Column: 41467_2021_21146_MOESM12_ESM.xlsx-Supplemental_Data_File_10-Unnamed_656
Caption: according to analyses using the hypergeometric test (Supplementary Fig. 4a and Supplementary Data Files 8–**10**)  Supplementary Data 10
Genes (11): AIFM1, CD46, CYP2E1, H3-4, HGF, INPPL1, NLRC4, NOTCH2, PLXNA2, SIAE, SMO

Column: 41467_2021_21146_MOESM12_ESM.xlsx-Supplemental_Data_File_10-Unnamed_657
Caption: according to analyses using the hypergeometric test (Supplementary Fig. 4a and Supplementary Data Files 8–**10**)  Supplementary Data 10
Genes (11): ACACA, AXIN2, CD1D, CXCL3, DHRS3, FCGR2C, IL1R2, PML, QDPR, SEL1L, TTC39B

Column: 41467_2021_21146_MOESM12_ESM.xlsx-Supplemental_Data_File_10-Unnamed_658
Caption: according to analyses using the hypergeometric test (Supplementary Fig. 4a and Supplementary Data Files 8–**10**)  Supplementary Data 10
Genes (11): ACP5, C5AR1, CYP24A1, FZD4, GPIHBP1, GSTT2, IL33R, NEIL1, PLAAT4, RPL11, TRAF5

Column: 41467_2021_21146_MOESM12_ESM.xlsx-Supplemental_Data_File_10-Unnamed_659
Caption: according to analyses using the hypergeometric test (Supplementary Fig. 4a and Supplementary Data Files 8–**10**)  Supplementary Data 10
Genes (11): BCL2L12, FGFR2, GCH1, IL24, KCNK9, PYCARD, RAD51, RGS2, TCF7, TIMD4, TIMP1

Column: 41467_2021_21146_MOESM12_ESM.xlsx-Supplemental_Data_File_10-Unnamed_660
Caption: according to analyses using the hypergeometric test (Supplementary Fig. 4a and Supplementary Data Files 8–**10**)  Supplementary Data 10
Genes (11): B4GALT5, CARD8, CASP2, CASP8, CYP27A1, EOMES, GCLM, ORMDL3, PTCH1, SERPINB8, TCERG1L

Column: 41467_2021_21146_MOESM12_ESM.xlsx-Supplemental_Data_File_10-Unnamed_661
Caption: according to analyses using the hypergeometric test (Supplementary Fig. 4a and Supplementary Data Files 8–**10**)  Supplementary Data 10
Genes (11): CABIN1, DHODH, DOCK7, FKBP4, IGFALS, LDAF1, LTBP4, PKD1, PTH, TNFSF8, XRCC5

Column: 41467_2021_21146_MOESM12_ESM.xlsx-Supplemental_Data_File_10-Unnamed_662
Caption: according to analyses using the hypergeometric test (Supplementary Fig. 4a and Supplementary Data Files 8–**10**)  Supplementary Data 10
Genes (11): ACP1, CD44, CRHBP, CXCR4, HP, IL9R, MTOR, PLCD4, PRKCZ, STAT4, WWC1

Column: 41467_2021_21146_MOESM12_ESM.xlsx-Supplemental_Data_File_10-Unnamed_663
Caption: according to analyses using the hypergeometric test (Supplementary Fig. 4a and Supplementary Data Files 8–**10**)  Supplementary Data 10
Genes (11): CD58, CHD1L, CXCL9, FSHB, FYN, IFNAR2, PFKFB1, PRSS1, SIM2, SYNE1, TRIM5

Column: 41467_2021_21146_MOESM12_ESM.xlsx-Supplemental_Data_File_10-Unnamed_664
Caption: according to analyses using the hypergeometric test (Supplementary Fig. 4a and Supplementary Data Files 8–**10**)  Supplementary Data 10
Genes (10): C4B, FAIM2, GGT1, LIG4, NCOA4, SIRT6, TANC2, TRAF1, TRPM3, UGT1A7

Column: 41467_2021_21146_MOESM12_ESM.xlsx-Supplemental_Data_File_10-Unnamed_665
Caption: according to analyses using the hypergeometric test (Supplementary Fig. 4a and Supplementary Data Files 8–**10**)  Supplementary Data 10
Genes (11): ADAM33, C6orf47, CINP, FAM161A, FOXO1, GALNT15, GH1, IL26, NADSYN1, TIMP3, XIAP

Column: 41467_2021_21146_MOESM12_ESM.xlsx-Supplemental_Data_File_10-Unnamed_666
Caption: according to analyses using the hypergeometric test (Supplementary Fig. 4a and Supplementary Data Files 8–**10**)  Supplementary Data 10
Genes (11): AIM2, ENPP1, GHSR, HSPA2, IL31, KCNIP4, LPIN1, RET, SLX4, STXBP4, THBS4

Column: 41467_2021_21146_MOESM12_ESM.xlsx-Supplemental_Data_File_10-Unnamed_667
Caption: according to analyses using the hypergeometric test (Supplementary Fig. 4a and Supplementary Data Files 8–**10**)  Supplementary Data 10
Genes (11): ABCC10, AMPD1, ASTN2, AXL, CALM3, FURIN, GPAM, MUC6, ODC1, PSTPIP1, SKAP2

Column: 41467_2021_21146_MOESM12_ESM.xlsx-Supplemental_Data_File_10-Unnamed_668
Caption: according to analyses using the hypergeometric test (Supplementary Fig. 4a and Supplementary Data Files 8–**10**)  Supplementary Data 10
Genes (11): BCOR, CAV1, CD8A, FUT2, GSDMA, HMGA2, LIPG, MAGI2, MRPL34, MUC7, PRKCD

Column: 41467_2021_21146_MOESM12_ESM.xlsx-Supplemental_Data_File_10-Unnamed_669
Caption: according to analyses using the hypergeometric test (Supplementary Fig. 4a and Supplementary Data Files 8–**10**)  Supplementary Data 10
Genes (10): ACTN4, ACVRL1, CASP1, CDKAL1, CLEC16A, ENOSF1, GAD1, LPA, PTER, UGP2

Column: 41467_2021_21146_MOESM12_ESM.xlsx-Supplemental_Data_File_10-Unnamed_670
Caption: according to analyses using the hypergeometric test (Supplementary Fig. 4a and Supplementary Data Files 8–**10**)  Supplementary Data 10
Genes (11): ALOX12, CCN2, CD19, IFNAR2, PCSK7, PER3, PGP, PHYH, PPARD, TRPC6, VIM

Column: 41467_2021_21146_MOESM12_ESM.xlsx-Supplemental_Data_File_10-Unnamed_671
Caption: according to analyses using the hypergeometric test (Supplementary Fig. 4a and Supplementary Data Files 8–**10**)  Supplementary Data 10
Genes (11): APOA2, ARL15, GAA, GPC1, ITGB1, MASP1, MPV17L2, MS4A1, PRKCH, TGFB2, XRCC5

Column: 41467_2021_21146_MOESM12_ESM.xlsx-Supplemental_Data_File_10-Unnamed_672
Caption: according to analyses using the hypergeometric test (Supplementary Fig. 4a and Supplementary Data Files 8–**10**)  Supplementary Data 10
Genes (11): CD46, CNTNAP2, CXCL14, ESYT2, GCLC, IGF2, KLK7, MLH1, PRKG1, SOX6, TNFAIP3

Column: 41467_2021_21146_MOESM12_ESM.xlsx-Supplemental_Data_File_10-Unnamed_673
Caption: according to analyses using the hypergeometric test (Supplementary Fig. 4a and Supplementary Data Files 8–**10**)  Supplementary Data 10
Genes (11): AFF1, APOM, CD55, CD80, CLOCK, GALNT2, GNAQ, GPCPD1, IL13RA1, PKN2, ZMYND10

Column: 41467_2021_21146_MOESM12_ESM.xlsx-Supplemental_Data_File_10-Unnamed_674
Caption: according to analyses using the hypergeometric test (Supplementary Fig. 4a and Supplementary Data Files 8–**10**)  Supplementary Data 10
Genes (11): CD40, EIF2AK2, GATA2, GLI1, IL13RA2, JAZF1, NFKB2, NFKBIL1, PDE6A, TNFRSF10B, WDR41

Column: 41467_2021_21146_MOESM12_ESM.xlsx-Supplemental_Data_File_10-Unnamed_675
Caption: according to analyses using the hypergeometric test (Supplementary Fig. 4a and Supplementary Data Files 8–**10**)  Supplementary Data 10
Genes (10): APOBEC3A, APOBEC3B, CRH, FAM43A, GLI2, GP6, LLGL2, PDE4D, SLC26A5, UIMC1

Column: 41467_2021_21146_MOESM12_ESM.xlsx-Supplemental_Data_File_10-Unnamed_676
Caption: according to analyses using the hypergeometric test (Supplementary Fig. 4a and Supplementary Data Files 8–**10**)  Supplementary Data 10
Genes (11): AKR1C4, CD40LG, GLO1, GSTK1, ITPR3, LGALS2, NR3C2, PCSK1, RTEL1, SLC2A9, TMEM165

Column: 41467_2021_21146_MOESM12_ESM.xlsx-Supplemental_Data_File_10-Unnamed_677
Caption: according to analyses using the hypergeometric test (Supplementary Fig. 4a and Supplementary Data Files 8–**10**)  Supplementary Data 10
Genes (11): AHR, DRD2, FECH, GREM1, ITGAX, LOX, NDUFB3, PDE4B, PHEX, PSMA6, RNF7

Column: 41467_2021_21146_MOESM12_ESM.xlsx-Supplemental_Data_File_10-Unnamed_678
Caption: according to analyses using the hypergeometric test (Supplementary Fig. 4a and Supplementary Data Files 8–**10**)  Supplementary Data 10
Genes (11): CD163, CSF3R, DUSP1, KDR, LGALS14, LHB, LRP6, PFKP, PPP1R10, TRAF4, XPA

Column: 41467_2021_21146_MOESM12_ESM.xlsx-Supplemental_Data_File_10-Unnamed_679
Caption: according to analyses using the hypergeometric test (Supplementary Fig. 4a and Supplementary Data Files 8–**10**)  Supplementary Data 10
Genes (11): BTC, COBL, DEFB4A, DUSP2, ISG15, ITGA2, KL, LIPC, LTBP2, NGF, SLC44A2

Column: 41467_2021_21146_MOESM12_ESM.xlsx-Supplemental_Data_File_10-Unnamed_680
Caption: according to analyses using the hypergeometric test (Supplementary Fig. 4a and Supplementary Data Files 8–**10**)  Supplementary Data 10
Genes (11): AMBP, CDK2AP2, DEPDC5, EDN3, GDF15, IL20, KIR2DL5A, KRAS, SLC22A5, WNT10A, XRCC6

Column: 41467_2021_21146_MOESM12_ESM.xlsx-Supplemental_Data_File_10-Unnamed_681
Caption: according to analyses using the hypergeometric test (Supplementary Fig. 4a and Supplementary Data Files 8–**10**)  Supplementary Data 10
Genes (11): BCL2L1, CBS, CD81, DKK1, DRP2, ERCC1, KLKB1, RARRES2, SMC1A, SOCS2, WDR55

Column: 41467_2021_21146_MOESM12_ESM.xlsx-Supplemental_Data_File_10-Unnamed_682
Caption: according to analyses using the hypergeometric test (Supplementary Fig. 4a and Supplementary Data Files 8–**10**)  Supplementary Data 10
Genes (10): AIF1, CAV3, FBN2, FLI1, KISS1, MAP2K1, MCL1, MLEC, PYGM, SYK

Column: 41467_2021_21146_MOESM12_ESM.xlsx-Supplemental_Data_File_10-Unnamed_683
Caption: according to analyses using the hypergeometric test (Supplementary Fig. 4a and Supplementary Data Files 8–**10**)  Supplementary Data 10
Genes (11): CACNA2D1, CLEC2D, EGR1, ELOVL2, HLA-DOA, KIR3DL1, NAA25, NR1H4, PDX1, RAC2, SLC27A1

Column: 41467_2021_21146_MOESM12_ESM.xlsx-Supplemental_Data_File_10-Unnamed_684
Caption: according to analyses using the hypergeometric test (Supplementary Fig. 4a and Supplementary Data Files 8–**10**)  Supplementary Data 10
Genes (11): ARL10, CD274, CDKAL1, CFD, HLA-F, MMAB, MME, NR1D2, PLA2G4A, RPA1, UGCG

Column: 41467_2021_21146_MOESM12_ESM.xlsx-Supplemental_Data_File_10-Unnamed_685
Caption: according to analyses using the hypergeometric test (Supplementary Fig. 4a and Supplementary Data Files 8–**10**)  Supplementary Data 10
Genes (11): BRCA1, CCL3, CDC42, DDC, F13A1, HLA-DRB5, MGAT5, MMP7, MS4A1, NRM, PINX1

Column: 41467_2021_21146_MOESM12_ESM.xlsx-Supplemental_Data_File_10-Unnamed_686
Caption: according to analyses using the hypergeometric test (Supplementary Fig. 4a and Supplementary Data Files 8–**10**)  Supplementary Data 10
Genes (10): BANK1, BRCA2, BTK, DEFA1, DHFR, F7, FH, ITPKB, MET, SORL1

Column: 41467_2021_21146_MOESM12_ESM.xlsx-Supplemental_Data_File_10-Unnamed_687
Caption: according to analyses using the hypergeometric test (Supplementary Fig. 4a and Supplementary Data Files 8–**10**)  Supplementary Data 10
Genes (10): CCL4, COL9A1, CSMD1, DDX6, DEFA5, MGP, PECAM1, PTPRH, RIPK2, VPS13D

Column: 41467_2021_21146_MOESM12_ESM.xlsx-Supplemental_Data_File_10-Unnamed_688
Caption: according to analyses using the hypergeometric test (Supplementary Fig. 4a and Supplementary Data Files 8–**10**)  Supplementary Data 10
Genes (10): BDKRB2, CFLAR, CIITA, DBP, DNASE2, KIDINS220, RCBTB1, RXFP1, TXNIP, XPA

Column: 41467_2021_21146_MOESM12_ESM.xlsx-Supplemental_Data_File_10-Unnamed_689
Caption: according to analyses using the hypergeometric test (Supplementary Fig. 4a and Supplementary Data Files 8–**10**)  Supplementary Data 10
Genes (10): ABCB6, COL3A1, CSF2, DAO, ELN, GSTO2, MIF, PTGIS, TMLHE, TNFSF11

Column: 41467_2021_21146_MOESM12_ESM.xlsx-Supplemental_Data_File_10-Unnamed_690
Caption: according to analyses using the hypergeometric test (Supplementary Fig. 4a and Supplementary Data Files 8–**10**)  Supplementary Data 10
Genes (10): CLEC6A, COL11A2, CR1, CYP17A1, CYP27A1, DOLK, DRD4, ETNK2, MITF, SLC46A1

Column: 41467_2021_21146_MOESM12_ESM.xlsx-Supplemental_Data_File_10-Unnamed_691
Caption: according to analyses using the hypergeometric test (Supplementary Fig. 4a and Supplementary Data Files 8–**10**)  Supplementary Data 10
Genes (10): BTG3, CST3, CXCR6, GHRHR, GPI, IL27RA, LACC1, MOV10, THNSL2, ZFYVE26

Column: 41467_2021_21146_MOESM12_ESM.xlsx-Supplemental_Data_File_10-Unnamed_692
Caption: according to analyses using the hypergeometric test (Supplementary Fig. 4a and Supplementary Data Files 8–**10**)  Supplementary Data 10
Genes (10): ADRB1, CCR2, CDC42, CSK, CYP2J2, DUSP12, GPD1L, IMPACT, MEFV, TMEM126B

Column: 41467_2021_21146_MOESM12_ESM.xlsx-Supplemental_Data_File_10-Unnamed_693
Caption: according to analyses using the hypergeometric test (Supplementary Fig. 4a and Supplementary Data Files 8–**10**)  Supplementary Data 10
Genes (10): AIRE, CNR2, CRY2, CTSH, ERCC1, FCGR2B, MAP4, MCM10, PFKFB2, RAG2

Column: 41467_2021_21146_MOESM12_ESM.xlsx-Supplemental_Data_File_10-Unnamed_694
Caption: according to analyses using the hypergeometric test (Supplementary Fig. 4a and Supplementary Data Files 8–**10**)  Supplementary Data 10
Genes (10): AQP2, CCND1, DCTD, FCER1A, IL13RA2, IRF2, LEMD2, LOXL1, RCBTB1, SMAD5

Column: 41467_2021_21146_MOESM12_ESM.xlsx-Supplemental_Data_File_10-Unnamed_695
Caption: according to analyses using the hypergeometric test (Supplementary Fig. 4a and Supplementary Data Files 8–**10**)  Supplementary Data 10
Genes (10): CCL28, F11, FRMD3, IRAK1, LCE3C, LEPR, MYCN, RAD50, SMAD1, ZNF410

Column: 41467_2021_21146_MOESM12_ESM.xlsx-Supplemental_Data_File_10-Unnamed_696
Caption: according to analyses using the hypergeometric test (Supplementary Fig. 4a and Supplementary Data Files 8–**10**)  Supplementary Data 10
Genes (9): CLEC10A, CTNNA3, FADS1, GATA4, GTPBP2, MASP1, PTK2B, RARA, SMAD2

Column: 41467_2021_21146_MOESM12_ESM.xlsx-Supplemental_Data_File_10-Unnamed_697
Caption: according to analyses using the hypergeometric test (Supplementary Fig. 4a and Supplementary Data Files 8–**10**)  Supplementary Data 10
Genes (9): ACADS, ALB, FAM162A, GZMB, LMAN1, PLAT, RAD18, SAA2, SMAD3

Column: 41467_2021_21146_MOESM12_ESM.xlsx-Supplemental_Data_File_10-Unnamed_698
Caption: according to analyses using the hypergeometric test (Supplementary Fig. 4a and Supplementary Data Files 8–**10**)  Supplementary Data 10
Genes (10): ALCAM, DUOX1, IL2, MBD2, PDGFRB, SLC22A5, SLC25A36, SNAP25, SNX19, XIAP

Column: 41467_2021_21146_MOESM12_ESM.xlsx-Supplemental_Data_File_10-Unnamed_699
Caption: according to analyses using the hypergeometric test (Supplementary Fig. 4a and Supplementary Data Files 8–**10**)  Supplementary Data 10
Genes (10): DEFB103B, ELN, GLIS3, IDS, LRP2, PRKAG2, PYCARD, SCARB1, ST6GAL1, STAT2

Column: 41467_2021_21146_MOESM12_ESM.xlsx-Supplemental_Data_File_10-Unnamed_700
Caption: according to analyses using the hypergeometric test (Supplementary Fig. 4a and Supplementary Data Files 8–**10**)  Supplementary Data 10
Genes (10): CD69, ECE1, EGFR, HSPA1B, KLRD1, LRP6, MAPK1, TBXA2R, TNKS, ZC3HC1

Column: 41467_2021_21146_MOESM12_ESM.xlsx-Supplemental_Data_File_10-Unnamed_701
Caption: according to analyses using the hypergeometric test (Supplementary Fig. 4a and Supplementary Data Files 8–**10**)  Supplementary Data 10
Genes (10): CCDC97, CD209, EPO, LRP5, MAPK8, PDC, PIWIL1, TERT, TNFRSF10B, ZNF365

Column: 41467_2021_21146_MOESM12_ESM.xlsx-Supplemental_Data_File_10-Unnamed_702
Caption: according to analyses using the hypergeometric test (Supplementary Fig. 4a and Supplementary Data Files 8–**10**)  Supplementary Data 10
Genes (10): APOBEC3B, CCL18, EP300, HINT1, KANK1, LRPAP1, NR2F2, PCSK2, PIP4K2A, SCAI

Column: 41467_2021_21146_MOESM12_ESM.xlsx-Supplemental_Data_File_10-Unnamed_703
Caption: according to analyses using the hypergeometric test (Supplementary Fig. 4a and Supplementary Data Files 8–**10**)  Supplementary Data 10
Genes (10): C1QA, CAPN5, CCL25, ERCC1, GCA, IL22, KIR2DS3, LITAF, MYLK, SEMA6D

Column: 41467_2021_21146_MOESM12_ESM.xlsx-Supplemental_Data_File_10-Unnamed_704
Caption: according to analyses using the hypergeometric test (Supplementary Fig. 4a and Supplementary Data Files 8–**10**)  Supplementary Data 10
Genes (10): ATXN2, CACNG4, CARD9, CD81, FCN1, FOXP3, KRT5, PYGL, SDHAF2, UGT2B15

Column: 41467_2021_21146_MOESM12_ESM.xlsx-Supplemental_Data_File_10-Unnamed_705
Caption: according to analyses using the hypergeometric test (Supplementary Fig. 4a and Supplementary Data Files 8–**10**)  Supplementary Data 10
Genes (10): ACAT2, ALKBH5, CARS1, FGG, MAX, NCF1, NEIL1, PCK1, PTGS1, SOCS2

Column: 41467_2021_21146_MOESM12_ESM.xlsx-Supplemental_Data_File_10-Unnamed_706
Caption: according to analyses using the hypergeometric test (Supplementary Fig. 4a and Supplementary Data Files 8–**10**)  Supplementary Data 10
Genes (10): AKR1C3, ARSA, CNOT8, FGL1, MLXIPL, NRG1, RELA, SLC6A5, SLC9A3, STMN1

Column: 41467_2021_21146_MOESM12_ESM.xlsx-Supplemental_Data_File_10-Unnamed_707
Caption: according to analyses using the hypergeometric test (Supplementary Fig. 4a and Supplementary Data Files 8–**10**)  Supplementary Data 10
Genes (10): CCL8, ID3, IL33R, KIF1B, KLRK1, LBP, MBD4, NLRP1, NTRK1, PRKAG1

Column: 41467_2021_21146_MOESM12_ESM.xlsx-Supplemental_Data_File_10-Unnamed_708
Caption: according to analyses using the hypergeometric test (Supplementary Fig. 4a and Supplementary Data Files 8–**10**)  Supplementary Data 10
Genes (10): AKR1B10, FADS2, FKBP5, GATA1, GJB3, GPSM3, IRS1, NTRK3, SERPING1, USP44

Column: 41467_2021_21146_MOESM12_ESM.xlsx-Supplemental_Data_File_10-Unnamed_709
Caption: according to analyses using the hypergeometric test (Supplementary Fig. 4a and Supplementary Data Files 8–**10**)  Supplementary Data 10
Genes (10): AICDA, AR, CASQ2, FGF1, FLII, NFE2L2, NQO1, NUCB2, TNFSF11, UNG

Column: 41467_2021_21146_MOESM12_ESM.xlsx-Supplemental_Data_File_10-Unnamed_710
Caption: according to analyses using the hypergeometric test (Supplementary Fig. 4a and Supplementary Data Files 8–**10**)  Supplementary Data 10
Genes (10): ATP2B4, CADPS2, ELOVL2, FGF2, HDC, ITGAE, NCF2, SGCE, TAC1, TRIM21

Column: 41467_2021_21146_MOESM12_ESM.xlsx-Supplemental_Data_File_10-Unnamed_711
Caption: according to analyses using the hypergeometric test (Supplementary Fig. 4a and Supplementary Data Files 8–**10**)  Supplementary Data 10
Genes (10): AREG, ARL6IP6, GHRL, HRH4, ITGAM, LTC4S, NUDT15, PAPPA, TLR9, TNFRSF13B

Column: 41467_2021_21146_MOESM12_ESM.xlsx-Supplemental_Data_File_10-Unnamed_712
Caption: according to analyses using the hypergeometric test (Supplementary Fig. 4a and Supplementary Data Files 8–**10**)  Supplementary Data 10
Genes (10): APOC1, BID, CCKAR, CLEC4A, FN1, HSD17B10, ITGB1, NGFR, PCSK6, RGR

Column: 41467_2021_21146_MOESM12_ESM.xlsx-Supplemental_Data_File_10-Unnamed_713
Caption: according to analyses using the hypergeometric test (Supplementary Fig. 4a and Supplementary Data Files 8–**10**)  Supplementary Data 10
Genes (10): ALDOB, DARS1, GSTO1, GTF2I, ITGB2, JAK3, NPY5R, PIK3C3, PTPRJ, TBX1

Column: 41467_2021_21146_MOESM12_ESM.xlsx-Supplemental_Data_File_10-Unnamed_714
Caption: according to analyses using the hypergeometric test (Supplementary Fig. 4a and Supplementary Data Files 8–**10**)  Supplementary Data 10
Genes (10): ABL1, BCAR1, BMPR2, COG2, CYP24A1, FANCB, FSTL3, IMPA2, NPY1R, PPIA

Column: 41467_2021_21146_MOESM12_ESM.xlsx-Supplemental_Data_File_10-Unnamed_715
Caption: according to analyses using the hypergeometric test (Supplementary Fig. 4a and Supplementary Data Files 8–**10**)  Supplementary Data 10
Genes (10): ABCF1, EPHX2, FDXACB1, IKZF3, INS, NPY5R, ROR2, TICAM1, UGT1A10, XRCC2

Column: 41467_2021_21146_MOESM12_ESM.xlsx-Supplemental_Data_File_10-Unnamed_716
Caption: according to analyses using the hypergeometric test (Supplementary Fig. 4a and Supplementary Data Files 8–**10**)  Supplementary Data 10
Genes (10): C5AR1, CPT2, HAVCR2, INSIG1, KLRK1, MAX, NPAS2, PRKAA2, RAG1, SF3B1

Column: 41467_2021_21146_MOESM12_ESM.xlsx-Supplemental_Data_File_10-Unnamed_717
Caption: according to analyses using the hypergeometric test (Supplementary Fig. 4a and Supplementary Data Files 8–**10**)  Supplementary Data 10
Genes (10): AGTR2, C9, CCR9, CRHBP, GPR143, NPC1, PDX1, RUNX3, RXRB, SMPD2

Column: 41467_2021_21146_MOESM12_ESM.xlsx-Supplemental_Data_File_10-Unnamed_718
Caption: according to analyses using the hypergeometric test (Supplementary Fig. 4a and Supplementary Data Files 8–**10**)  Supplementary Data 10
Genes (9): HSPBAP1, HTRA1, ITGA6, JAG1, LIG3, MCPH1, NPR2, UBD, UCP1

Column: 41467_2021_21146_MOESM12_ESM.xlsx-Supplemental_Data_File_10-Unnamed_719
Caption: according to analyses using the hypergeometric test (Supplementary Fig. 4a and Supplementary Data Files 8–**10**)  Supplementary Data 10
Genes (10): ANXA7, ATP2A2, AURKB, BTLA, CXCR6, FEM1A, IRAK2, PCCB, PLCG1, UMOD

Column: 41467_2021_21146_MOESM12_ESM.xlsx-Supplemental_Data_File_10-Unnamed_720
Caption: according to analyses using the hypergeometric test (Supplementary Fig. 4a and Supplementary Data Files 8–**10**)  Supplementary Data 10
Genes (10): AADAT, AGPAT1, CASP3, FCER1A, HLA-DRB3, KIR2DS5, LAMA2, NOTCH2, SCN4A, WFS1

Column: 41467_2021_21146_MOESM12_ESM.xlsx-Supplemental_Data_File_10-Unnamed_721
Caption: according to analyses using the hypergeometric test (Supplementary Fig. 4a and Supplementary Data Files 8–**10**)  Supplementary Data 10
Genes (10): ADARB1, ERCC4, KIR3DL1, NF1, PIP4K2C, PPARGC1A, RHOG, SMUG1, TAP1, TNFSF12

Column: 41467_2021_21146_MOESM12_ESM.xlsx-Supplemental_Data_File_10-Unnamed_722
Caption: according to analyses using the hypergeometric test (Supplementary Fig. 4a and Supplementary Data Files 8–**10**)  Supplementary Data 10
Genes (10): ADAMTS13, ATM, FOXL2, KIR3DL2, NPSR1, NRP1, SLC26A9, TCF3, TRPV1, WSB1

Column: 41467_2021_21146_MOESM12_ESM.xlsx-Supplemental_Data_File_10-Unnamed_723
Caption: according to analyses using the hypergeometric test (Supplementary Fig. 4a and Supplementary Data Files 8–**10**)  Supplementary Data 10
Genes (10): ADH1B, CASP9, CHIT1, INPPL1, KCNJ8, KIR3DS1, RWDD2B, SSTR5, TAX1BP1, TCF7

Column: 41467_2021_21146_MOESM12_ESM.xlsx-Supplemental_Data_File_10-Unnamed_724
Caption: according to analyses using the hypergeometric test (Supplementary Fig. 4a and Supplementary Data Files 8–**10**)  Supplementary Data 10
Genes (10): CD74, CHRM1, COL2A1, HLX, ISL1, ITGA9, KIR2DL3, NCF4, SOCS2, SRSF8

Column: 41467_2021_21146_MOESM12_ESM.xlsx-Supplemental_Data_File_10-Unnamed_725
Caption: according to analyses using the hypergeometric test (Supplementary Fig. 4a and Supplementary Data Files 8–**10**)  Supplementary Data 10
Genes (10): ACAA1, BTN3A3, CD8A, GNPTAB, IL12A, IL15, KIR2DL4, KLF2, LPL, NFIA

Column: 41467_2021_21146_MOESM12_ESM.xlsx-Supplemental_Data_File_10-Unnamed_726
Caption: according to analyses using the hypergeometric test (Supplementary Fig. 4a and Supplementary Data Files 8–**10**)  Supplementary Data 10
Genes (10): APPL1, CCL26, DDAH2, EPHX1, IL15RA, JUN, LRRC32, MAFB, SOCS1, TREX1

Column: 41467_2021_21146_MOESM12_ESM.xlsx-Supplemental_Data_File_10-Unnamed_727
Caption: according to analyses using the hypergeometric test (Supplementary Fig. 4a and Supplementary Data Files 8–**10**)  Supplementary Data 10
Genes (10): ADCK1, ANK1, IFI30, IL16, LILRB1, MIA3, NRG1, RETN, SIRPG, TANK

Column: 41467_2021_21146_MOESM12_ESM.xlsx-Supplemental_Data_File_10-Unnamed_728
Caption: according to analyses using the hypergeometric test (Supplementary Fig. 4a and Supplementary Data Files 8–**10**)  Supplementary Data 10
Genes (10): CDK7, CYBB, ERAP1, GPX3, HLA-E, IL17A, KCNG1, PLP1, SCAPER, SMARCA4

Column: 41467_2021_21146_MOESM12_ESM.xlsx-Supplemental_Data_File_10-Unnamed_729
Caption: according to analyses using the hypergeometric test (Supplementary Fig. 4a and Supplementary Data Files 8–**10**)  Supplementary Data 10
Genes (10): ARSK, G6PC1, ICAM4, KCNJ5, KIR2DS1, MRAS, NFATC2, PF4, TRIB1, TYRP1

Column: 41467_2021_21146_MOESM12_ESM.xlsx-Supplemental_Data_File_10-Unnamed_730
Caption: according to analyses using the hypergeometric test (Supplementary Fig. 4a and Supplementary Data Files 8–**10**)  Supplementary Data 10
Genes (10): CDKN1B, CFHR1, DSP, HUS1, ITGB2, KCNJ11, KIR2DS3, MSRA, REV1, TRPA1

Column: 41467_2021_21146_MOESM12_ESM.xlsx-Supplemental_Data_File_10-Unnamed_731
Caption: according to analyses using the hypergeometric test (Supplementary Fig. 4a and Supplementary Data Files 8–**10**)  Supplementary Data 10
Genes (10): C1QTNF6, CDKN2B, EEF2K, FTSJ1, GADD45A, ITPR2, KCNJ2, KDR, PLCG1, PRKAA1
